Paper: PMC4834722
Gene lists read by software from the paper's tables and supplementary files (Rummagene). Names were converted to human gene symbols, whatever the organism studied; row order is not kept.

Column: an006e142.nxml--Upstream_regulator
Caption: transcripts (Supplementary Table S2). The highest significantly proposed upstream regulator was identified as ‘forskolin’ (**Table 3**)  Investigation of putative upstream regulators Differentially expressed transcripts in differentiated Schwann cells were analyzed in respect to their potential upstream regulatorsForskolinCHUKIKBKGIKBKBSTAT3CEBPBSOX10HOXC8Tnf (family)HOXC6ZNF217PTPRJNOTCH1SRFTGFB3KLF4Nfat (family)LYNRAC1MAP2K1/2MKL1SFTPA1IKZF1
Genes (19): CEBPB, CHUK, HOXC6, HOXC8, IKBKB, IKBKG, IKZF1, KLF4, LYN, MRTFA, NOTCH1, PTPRJ, RAC1, SFTPA1, SOX10, SRF, STAT3, TGFB3, ZNF217
